Source: Rummagene, which extracts columns of genes from supplementary tables. Genes are given as human symbols even where the study used another organism, and not in the table's order.

Genes (23): PPIB, PLP1, NCAM1, APOLD1, PTEN, CX3CR1, HILPDA, ITGB1, SOX10, ITGA5, AQP4, NEUROD2, HMBS, PPIH, CD163, RPS6KA2, NONO, SNAP25, ADAMTS1, CEBPD, RPLP0, ALDH1L1, FCGR1A
Column: pone.0206547.s001.docx-0-S1_Table_1_Abbreviations_brief_function_and_cell-type_expression_of_non-IRSP_and_non-endothelial_cell_transcripts_in_AD-tissue_and_vessels
Caption: were performed according to the manufacturer manual. Measurement of 51 genes (Table 1, and **S1 File**)  Other transcripts.(DOCX)  Click here for additional data file

Paper: PMC6211704
